Paper: PMC9470613
Gene lists read by software from the paper's tables and supplementary files (Rummagene). Names were converted to human gene symbols, whatever the organism studied; row order is not kept.

Column: 10528_2021_10176_MOESM1_ESM.xlsx-Sheet1-Supplementary_Table_S1_The_ferroptosis-related_genes
Caption: Supplementary file1 (XLSX 10 KB)
Genes (60): ABCC1, ACACA, ACO1, ACSF2, ACSL3, ACSL4, AIFM2, AKR1C1, AKR1C2, AKR1C3, ALOX12, ALOX15, ALOX5, ATP5MC3, CARS1, CBS, CD44, CHAC1, CISD1, CRYAB, CS, DPP4, EMC2, FADS2, FANCD2, FDFT1, FTH1, G6PD, GCLC, GCLM, GLS2, GOT1, GPX4, GSS, HMGCR, HMOX1, HSBP1, HSPB1, IREB2, KEAP1, LPCAT3, MT1G, NCOA4, NFE2L2, NFS1, NOX1, NQO1, PEBP1, PGD, PHKG2, PTGS2, RPL8, SAT1, SLC1A5, SLC7A11, SQLE, STEAP3, TFRC, TP53, ZEB1
